Gene lists read by software from the paper's tables and supplementary files (Rummagene). Names were converted to human gene symbols, whatever the organism studied; row order is not kept.

Genes (129): CILP2 NID1 ENPEP VTN IGSF8 ABHD14B FN1 VNN1 IL18BP PROCR PIGR JCHAIN CUBN MXRA8 C8G B4GAT1 CP LCN2 SERPING1 AHSG MFAP4 HMCN2 CLU CSN1S1 PLD3 SHBG ICOSLG F7 SERPINA1 CTSC B2M C3 GAS6 SPP2 NECTIN4 NECTIN2 SERPINB1 IGFBP2 A1BG EFEMP1 LGALS9 AXL OTUD7A LGALS4 GPNMB COLEC12 LRP2 FGA GLB1 VASN HMCN1 VMO1 AMBP DNASE1 COL6A3 PIP FCGR3A CDH19 NUTF2 CFB TTC28 SPP1 DPT GC ACTN1 ANGPTL3 GUCA2B ALB CILP FGG S100A8 MASP2 NID2 THBD SERPINC1 SCUBE2 NLGN4X IGFBP7 OTOR IGLL5 COL15A1 KNG1 QPCT PFN1 CALB1 SOD3 DMBT1 DPP7 TPP1 BGN IGLL1 PGLYRP2 HSPG2 LRG1 CTSD PAPLN APOD GAS7 SERPINI1 EIF6 CSPG4 PRTN3 ANGPTL2 S100A12 RETN KLK1 ADGRG1 TF SERPINA5 PLA2G7 HPX AGT TTN IGF2 HPN COL18A1 LTF TNXB F5 IL6ST PDXP CD248 SERPINF2 FGB PRADC1 ACTB UMOD LGALS3BP ANXA1
Column: 12014_2016_9116_MOESM2_ESM.xlsx-Sheet1-Gene_Name

Genes (134): DPT PIP IGLL1 HPX FCGR3A JCHAIN SPP1 C3 NECTIN4 SPP2 F5 NID2 ALB TPP1 PFN1 LRG1 PRTN3 EFEMP2 EFEMP1 B2M DPP7 B4GAT1 IGFBP2 SERPINC1 CLU VASN S100A12 ACTB C8G CALB1 CDH19 LGALS4 TTC28 TF PAPLN HPN NUTF2 ANXA1 HMCN2 IL18BP HMCN1 GAS6 VMO1 ENPEP THBD FGG LRP2 EIF6 CILP GAS7 AMBP DMBT1 LGALS9 KNG1 SERPINA5 AGT NLGN4X CFB CSPG4 MXRA8 COL18A1 PROCR PIGR VNN1 ANGPTL3 RETN VTN IGSF8 GC HSPG2 CP CUBN KLK1 AXL ADGRG1 FGA SERPINA1 TTR S100A8 PGLYRP2 SHBG FBLN5 MASP2 CTSC F7 CSN1S1 A1BG PLA2G7 SERPINB1 PDXP LTF CTSD COL15A1 GLB1 IGF2 ACTN1 BGN TNXB NECTIN2 SERPINF2 LGALS3BP OTOR OTUD7A ANGPTL2 SERPINI1 ABHD14B IGLL5 MFAP4 CILP2 UMOD FN1 PLD3 LCN2 FGB SCUBE2 CD248 IL6ST NID1 GUCA2B DNASE1 AHSG PRADC1 COLEC12 GRP QPCT COL6A3 ICOSLG APOD FBLN2 SOD3 TTN GPNMB IGFBP7 SERPING1
Column: 12014_2016_9116_MOESM2_ESM.xlsx-Sheet3-LOC103558098; 12014_2016_9116_MOESM2_ESM.xlsx-Sheet2-LOC103558098

Paper: PMC4946208
